Paper: PMC3921136 (part 1 of 4)
Source: Rummagene, which extracts columns of genes from supplementary tables. Genes are given as human symbols even where the study used another organism, and not in the table's order.

Column: CIN-13-2014-021-s001.pdf-1-RARA
Caption: Supplementary file 1—a PDF file contains Tables S1.1–S1.11.Supplementary file 2—a PDF file contains Tables S 2.1–S2.7.Supplementary file 3—a PDF file contains Tables S3.1–S3.10.Supplementary file 4—a PDF file contains Tables S4.1–S4.15.Supplementary file 5—a PDF file contains Figures S5.1–S5.11.Supplementary file 6—a PDF file contains Figures S6.1–S6.3 and Table S6.1.Supplementary file 7—a PDF file contains Figures S7.1–S7.5 and Table S7.1.Suppls.1–4 are summarized gene pools in four combined Tables starting with sets of their corresponding Venn diagrams. Some of gene symbols (~100) are left as “blank” within Tables based on annotation provided by Gene Spring GX7.3.1(March, 2011). The gene symbols high-lighted with light blue are either transcription factors or transcription factor subunits. Some of gene symbols high-lighted with light yellow are molecules of interest. We only mark “Y” in each table that means the gene symbol to be one of components listed in the analysis of interest.Suppl. 5 contains heatmaps for the common gene pools shared by both 11 signal transduction pathway and the overlapped network of MYC&STAT3 in ER(+) IDCs (i.e. 90A), respectively.Suppl. 6 has the prognostic value(s) of component(s) in the STAT3 subnetworks (Figure S6.2) and not in the STAT3 subnetworks (Figure S6.3) in 90A (Groups IE and IIE) and 72A (Luminal A and Luminal B), respectively. Two controls in survival analyses are made for pair-wise comparisons between subtypes used in this study (see Figure S6.1). Additional Survival analyses are provided (Table S6.1).Suppl. 7 contains ANOVA test results on genes of interest in 90A and 72A, respectively. They are presented by ten mean plots and a table.Table S 1.1. Clinically significant STAT3 transcriptional regulatory network for mitotic count parameter in 90 ER(+) infiltrating ductal carcinomas (IDCs).Table S1.2. The gene pool for the MYC transcriptional regulatory network relevant to clinical mitotic count parameter in ER(+)IDCs (i.e. 90A).Table S1.3. The gene pool for the overlapped network of MYC&STAT3 in ER(+)IDCs (i.e. 90A) relevant to clinical mitotic count parameter.Table S1.4. The gene pool for the STAT3 transcriptional regulatory network in ER(+) IDCs (i.e. 90A).Table S1.5. The gene pool for the MYC transcriptional regulatory network in ER(+) IDCs (i.e. 90A).Table S1.6. The common gene pool for the overlapped network of MYC&STAT3 in ER(+)IDCs (i.e. 90A).Table S1.7. The shared gene pool between the overlapped network of MYC&STAT3 relevant to ER(+) IDCs and that significant to clinical mitotic count parameter.Table S1.8. The gene pool for the overlapped network of MYC&STAT3 in ER(+) IDCs (i.e. 72A).Table S1.9. The shared gene pool between overlapped networks of MYC&STAT3 in 90A and 72A and their non-overlapping gene pools.Table S1.10. The FOXC1 transcriptional regulatory network in 90 ER(+) infiltrating ductal carcinomas.Table S1.11. The FOXC1 transcriptional regulatory network in 72 ER(+) infiltrating ductal  [...]
Genes (73): SOX15 ABCA2 VDR SOX8 ABCA9 AADACL4 STAT4 SMAD3 SREBF1 ABCB10 SP4 ABCA7 RBFOX1 ABCA13 AAAS AASDHPPT STAT5B AADAT AARSD1 A2M ABCA3 ABCA5 SREBF2 AACS SALL2 A1CF ABCA1 TFDP3 SMAD7 TFCP2 A2ML1 RUNX2 AARS1 STAT1 SOX5 A4GALT ABCB11 AAK1 ABCB4 LMTK1 TCF25 ABCA8 A1BG ABAT AADACL3 TFEC TCF3 ABCA4 AANAT AADAC RXRB A4GNT TCF19 ABCB1 SOX21 AADACL2 STAT3 SALL1 SOX12 AASS TFB1M ABCA10 STAT2 XBP1 AASDH NCEH1 SHOX2 AAMP UBTF ABCA12 SP2 SMAD6 ABCA6

Column: CIN-13-2014-021-s001.pdf-2-ABCB5
Genes (71): ABI2 ABI1 ABCC3 ABTB1 ABCD2 ABCC11 ACAD9 ABRA ABCB7 ABHD11 ABHD12 ABCG4 EPHX3 ABHD2 ACAD11 ABCG5 ABCG1 ABCF2 ABHD8 EPHX4 ACAA1 ABHD5 ABCB8 ACAA2 ABTB2 ACAP1 ABI3BP ACACB ABLIM1 ABHD13 ABCB9 ABCC2 ACADL ABHD1 ACAD8 ABCD4 ABCF3 ABT1 ABCB6 ABCC1 ABHD14B ABHD14A ABHD4 ABCG2 ABCC12 ABL1 ACAN ABCE1 ABCC9 ACADS ABCC10 ABO ABCD1 ABCC5 ABLIM2 ABCC6 ABCD3 ACAD10 ABCC4 ACADVL ABHD10 ACADSB ABLIM3 ABHD6 ABHD3 ABI3 ABCC8 ACACA ABCF1 ACADM ABR

Column: CIN-13-2014-021-s001.pdf-3-ACAP2
Genes (71): ACTL7A ACP3 ACP2 ACTG2 ACBD5 ACER1 ACO2 ACSF3 ACP5 GCNA ACTA2 ACO1 ACE ACRV1 ACOT11 ACER3 ACD ACBD3 ACSS1 ACOT9 ACOX2 ACSS2 ACSM3 ACSL5 ACOT4 ACCS ACSM2B ACSF2 SDHAF3 ACSS3 ASIC5 ACMSD ASIC3 ACTL7B ACTB ACP6 ASIC2 ACLY ACTG1 PXYLP1 ACP4 ACSL6 ACOT8 ACTL8 ACTL6B ACBD6 ACAT1 ACSL1 ACBD4 ACSM1 ACOT12 ACP1 ASIC1 ACSM5 ASIC4 ACIN1 ACTC1 ACAT2 ACAP3 ACOX3 ACOX1 ACTL6A ACOXL ACR ACOT7 ACSBG1 ACOT2 ACSL4 ACE2 ACSBG2 ACRBP

Column: CIN-13-2014-021-s001.pdf-4-ACTN1
Genes (67): ADAD2 ADAM15 ADAM19 ADAMTS17 ADAMTS19 MAPDA ADAM10 ACYP1 ADAM18 ADAM28 ADAM23 ADAMTS16 ADAMTS13 ADAMTS10 ACTRT1 ACVR2A ADAMTS7 ACTR3 ADAMTS4 ADAMTS12 ADAMTS18 ADAM7 ADAD1 ADAM22 ADAM2 ADAM29 ACTR8 ADAM30 ACTR1A ADAMTS14 ACVRL1 ADAMTS2 ACTN2 ACTR10 ADAM21 ACTR5 ACY1 ACVR1 ADAMDEC1 ADAMTS15 ADAM20 ACVR2B ACVR1B ADAM12 ADAMTS9 ADAM17 ACTR6 ACYP2 ACVR1C ADA ADAM11 ADAM33 ADAMTS3 ACTR2 ACY3 ADAM32 ADAM9 ACTRT2 ADAMTSL1 ACTN3 ADAMTS6 ADAMTS8 ADAMTS5 ADAMTS1 ACTN4 ACTR1B ACTR3B

Column: CIN-13-2014-021-s001.pdf-5-ADAMTSL1
Genes (65): ADCY6 ADCK1 ADCY5 ADH1A ADK ADD3 ADCY10 ADAMTSL1 ADRA2A ADAP2 ADCY3 ADCY8 ADM2 ADM ADPRH ADCYAP1 ADRA1A ADIPOR1 ADCYAP1R1 ADIPOR2 ADI1 ADAT3 ADCY2 ADH1C ADCY7 ADIPOQ ADORA1 ADD1 ADPRHL1 ADD2 ADAT2 ADAMTSL4 ADARB2 ADAP1 ADRA1B ADH7 ADCY1 ADH6 ADAR ADPGK ADORA2A ADCY9 ADORA3 PLIN2 ADRA2B ADAMTSL5 ADORA2B ADH4 ADRA2C ADCY4 ADO COQ8B ADAT1 ADNP ADCK2 ADAMTSL2 ADNP2 ADRA1D ADAMTSL3 ADPRS ADH5 ADARB1 ADH1B ADHFE1 ADCK5

Column: CIN-13-2014-021-s001.pdf-6-ADRB1
Genes (62): AGL AGTR2 AGFG2 AFM AGAP1 AGBL2 ADSS1 AGGF1 AGR2 ADSS2 AGA AGK AGTPBP1 AFP AHCYL1 AFF2 AGRP AHCTF1 AGMAT AGBL4 AGXT AGPAT2 AGAP2 AHI1 AGXT2 AFAP1L2 AEBP2 AGRN ADRM1 ADSL AFAP1 AEN AEBP1 GRK3 AFF3 ETNPPL AGPAT1 AFF1 GPAT4 AGPS AGTRAP AFG3L2 AGPAT5 ADRB3 AFTPH AGPAT4 AGAP3 AGPAT3 AFF4 AHCYL2 AHDC1 PHYKPL AGFG1 AHCY ADRB2 AGR3 AGTR1 AGBL5 AGBL1 TLE5 AGT AGER

Column: CIN-13-2014-021-s001.pdf-7-AHNAK
Genes (69): AKAP9 AIRE AKNA AIG1 ALB AIFM1 AKR1C8 AIP AHNAK ALDH1B1 AKIRIN1 AKAP4 AIF1L AKAP1 AKR1E2 AK1 AJAP1 ALAS2 AKTIP ALCAM AICDA AKR7A3 AIDA AIF1 ALDH18A1 ALDH1A2 AHR AKAP14 AHSG AKR1B10 AKR1A1 AKAP10 AKAP6 AKAP5 AIM2 AIPL1 ALAS1 AKT3 AKT2 AKAP12 AK7 AKT1 AKAP11 AKAP13 AK5 AKR1D1 AKR1C3 AKIRIN2 ALDH1L1 AHSA1 ALDH1L2 AK2 AKR7A2 AKAP7 ALDH3A1 ALDH1A3 AKR1C4 ALDH16A1 AKR1B1 AKAP3 AK3 AKAP8 AKT1S1 CRYBG2 AIFM2 AKR1C1 ALAD AIFM3 AKAP8L

Column: CIN-13-2014-021-s001.pdf-8-ALDH3A2
Genes (67): ALG14 AMACR AMFR ALLC ALG12 ALG5 ALK AMDHD2 AMD1 ALX1 ALG9 ALDH4A1 ALOX15 ALPG ALDH6A1 ALMS1 ALDH3B1 ALDOA ALPP ALDH5A1 ALOX12 ALS2 AMH ALPK3 ALDH9A1 AMELX CARF AMDHD1 ALG8 ALG6 ALPK1 ALKBH1 ALX3 ALPL ALG13 ALX4 ALDH7A1 ALKBH7 AMBP ALKBH5 ALKBH3 ALG1 ALG10 ALKBH4 ALPI AMBN AMELY ALKBH6 ALS2CL ALDH3B2 ALOX5 ALOXE3 ALDOC AMHR2 CATSPERT ALOX5AP TMEM237 ALG2 ALDH8A1 SLC35G5 FLACC1 ALPK2 JAML AMBRA1 ALKBH8 ALG3 ALDOB

Column: CIN-13-2014-021-s001.pdf-9-AMIGO1
Genes (67): ANKRD16 ANKRD22 ANAPC1 ANK2 ANKRD13C ANGPTL6 ANGPT2 ANGEL2 ANKRD2 ANAPC4 ANGPT1 AMPD1 ANKHD1-EIF4EBP3 ANGEL1 ANG ANGPTL7 ANK3 ANKIB1 ANAPC7 ANKLE1 ANKRD11 ANAPC11 ANKRD13B AMIGO2 ANGPTL1 ANKRD12 ANGPTL4 ANKRD13A AMOTL2 AMY2A ANAPC2 AMN ANKRD18A ANAPC10 ANGPTL2 AMPH AMY1C ANKRD13D ANKMY2 ANKK1 ANGPT4 ANKFY1 ANKAR ANKRD1 ANKHD1 AMOTL1 AMPD3 AMPD2 ANKRD17 AMIGO3 ANKFN1 AMT ANAPC5 ANKH AMMECR1L ANGPTL3 AMTN ANKLE2 ANKRA2 AMOT ANGPTL5 ANKRD10 AMY2B ANKMY1 ANK1 ANKRD23 AMZ2

Column: CIN-13-2014-021-s001.pdf-10-ANKRD23
Genes (69): ANTXR1 AOX1 ANKS1A AP1S2 ANP32A ANKRD49 ANO3 AP1S1 ANKRD54 AP1S3 SOWAHC ANXA8L1 KDM1B AP1G1 ANP32D ANKRD30A ANO4 ZFAND4 ANXA3 ANO1 ANO6 ANKRD44 ANO2 ANKRD36B ANKZF1 ANKRD29 ANKEF1 AP1M1 ANKRD7 AP1B1 AP2A1 ANP32B ANO10 ANXA4 ANXA7 ANTXR2 AOC2 ANKRD60 ANKRD50 ANKRD39 ANKRD26 ANKRD28 KDM1A ANKRD9 ANKRD6 ANKRD35 ANPEP ANKS6 ANXA1 SLF1 ANXA5 ANKRD55 ANXA11 AOC3 AP1G2 SOWAHA ANP32E AP1M2 ANXA10 AOAH ANXA9 ANLN ANXA6 ANKRD46 ANKRD53 ANKRD27 ANXA2 ANKS1B SYNRG

Column: CIN-13-2014-021-s001.pdf-11-AP2A2
Genes (69): APOA5 APEH APOBEC1 API5 AP4M1 AP4S1 APOBEC3A APOL6 APBA3 APAF1 APBB1IP APLP2 APOM APOA1 AP2B1 AP4B1 APOBEC3B APOC1 APBB1 APOBEC3F APBB2 AP3M1 APH1B APOH AP2M1 APOF APOBEC2 APBA1 APCS APOD APOA4 AP3S1 APOC4 AP4E1 APBA2 APBB3 APOBEC3D APOE APOBEC3C APLNR APOL1 APOL5 APOL3 APC AP3M2 APOL4 APOO AP3S2 APEX1 APC2 APEX2 NAXE APOL2 APOC2 APLP1 APIP APOOL APOB APOBR APOLD1 APLN APOC3 APOA2 APH1A AP3B1 AP2S1 APOBEC3G AP3D1 APCDD1

Column: CIN-13-2014-021-s001.pdf-12-APP
Genes (69): ARHGEF10L AQP1 NAA10 ARHGAP18 ARHGAP19 NAA11 ARHGAP24 ARHGDIB ARHGAP5 AQP11 ARHGAP11A ARHGAP15 ARF5 ARGLU1 ARFGEF1 ARHGEF12 APPL2 ARCN1 ARFGAP1 ARHGAP30 ARHGAP4 ARFGAP3 ARHGAP10 AREG APPL1 ARHGAP6 ARG1 ARHGAP22 ARHGAP25 ARHGAP29 ARHGAP21 ARF3 ARFIP2 ARAF AQP6 ARHGAP27 AQP2 ARHGAP23 AQP3 ARHGAP1 ARHGDIG ARFGAP2 ARG2 ARHGAP9 ARFGEF2 ARHGAP12 AQP7 ARHGDIA AQP5 APRT ARAP1 APPBP2 AQP4 AQP9 ARF6 ARF1 AQR ARFIP1 ARHGAP28 AQP10 ARHGAP17 ARHGEF10 APTX ARAP2 ARHGAP26 ARHGEF1 ARAP3 ARF4 ARHGEF11

Column: CIN-13-2014-021-s001.pdf-13-ARHGEF15
Genes (70): ARMC3 ARL6IP1 ARHGEF2 ARL11 ARL2 BMAL1 ODAD2 ARL17B ARL5B ARID5B ARL8A ARIH2 ARL5A ARPP19 ARPC5 ARHGEF16 ARHGEF9 ARID5A ARPC5L ARMC2 ARL6IP4 ARL3 ARPC1A ACTRT3 ARMC1 ARL4D ARL14 ARL6IP6 ARNT MANF ARMCX5 ARHGEF4 ARPC2 ARL6IP5 ARMCX6 ARID4B ARHGEF6 ARL15 ARNT2 ARID4A ARMCX1 ARID2 ARL4A ARMC10 ARHGEF5 ARMC9 ARL6 ARHGEF7 ARIH1 ARHGEF18 ARPC4 ARL2BP BMAL2 ARMCX3 ARMCX2 ARHGEF3 ARID1A ARPC3 ARL13B ARMC7 ARHGEF19 ARID1B ARID3A ARL1 ARL4C ARL8B ARHGEF17 ARL17A ARMC8 ARPC1B

Column: CIN-13-2014-021-s001.pdf-14-ARPP-21
Genes (71): ART5 ASH2L ASCC2 ASF1B ASB13 ASB8 ASB16 ASGR1 ART3 AS3MT ASL ARSG ASB15 ASCL1 ARX ARRDC2 ARSF ASAH2 ASB3 ARV1 ASB1 ASMTL ASPHD2 ASAP3 ASCC3 ARRDC1 ASPH ASAP1 ARSI ARR3 ASB17 ASB4 ARSK ART4 ASGR2 ASB11 ARSL ASB9 ASB14 ASH1L ASB7 ARSD ASB2 ARRDC4 ASMT CLMP ARTN ASPA ASAH1 ASB6 ASAP2 ASCL2 ARSB ARSJ SRRT ASCC1 ASB10 ASB12 ARRB2 ARSA ASF1A ASCL3 ART1 ASB5 ASPHD1 ASNS GET3 ASNSD1 ARVCF ASIP ASPG

Column: CIN-13-2014-021-s001.pdf-15-ASPM
Genes (67): ATG2B ATAD3A ASXL2 ATOH7 ATOH8 ATF4 ATF2 ATG16L1 ATF1 ATF5 ASPSCR1 ATOH1 ATP10A ATF7IP ASXL1 ATG5 ATF3 ATP11C ATP13A4 ATG12 ATE1 ATG9B ATOX1 ATP12A ATAD2B ATP10B ATAD1 ATAD2 ATL3 ATF6 ATG4C ATG9A ASTN2 ASZ1 ATP13A3 PGGHG ATF7 ATIC ATP1A3 ASTE1 ATG4A ATP1A1 ATAD3B ATN1 ATL1 ATMIN ATAD5 ATG16L2 ATG7 ATG3 ATG4B ATG10 ATP1A2 ATL2 ATP13A2 ATCAY ATF7IP2 ATP11B PRR15L ASTL ATP11A ATG4D ASPN ATP10D ATP13A1 ATM ASS1

Column: CIN-13-2014-021-s001.pdf-16-ATP1A4
Genes (71): ATP5PB ATP5F1A ATP2B4 ATP5MC2 ATP6V0A2 ATP6V1A ATP5PO ATP6V1E1 CTU1 ATP2B1 ATP1B3 ATP5F1D ATP6V0D2 ATP6V1G3 ATP8A2 ATP6V1G2 ATP5F1C ATP1B1 ATRIP ATP9A ATP8B4 ATP2B2 ATP6V1G1 ATP2A2 ATP4A ATP2C2 DMAC2 ATP5F1B ATP6V1B2 ATP2A3 ATP1B2 ATP7A ATP8B1 ATP8A1 ATP6V0C ATP6V1B1 ATP2C1 ATP8B3 ATP5F1E ATP6V0B ATP1B4 DMAC2L ATP2A1 ATP6V1E2 ATP8B2 ATP6V1D ATP6V1C2 ATP6V0D1 ATP5IF1 ATR ATP6V0A4 ATP5MF ATP7B ATP6V1C1 ATP5PD ATP6V0A1 ATP6V0E1 ATP5ME ATP6V1F ATP5MC1 ATP9B ATP6AP1 ATP6AP2 ATP6V1H ATP5PF ATP5MC3 ATP6V0E2 ATPAF2 ATP2B3 DPH6 ATP5MG

Column: CIN-13-2014-021-s001.pdf-17-ATRN
Genes (67): B3GNT4 ATXN7 AVPI1 ATXN1L B3GNT9 AURKAIP1 B3GNT5 AVPR1B B4GALT4 AZI2 B4GALT6 B3GNT3 AZU1 AUH B4GALT3 BACH2 ATXN3 AZIN1 AUP1 AVPR2 B4GALT7 B3GALT6 ATXN10 ATXN2 B3GNT6 B3GNT7 B4GALNT2 B9D1 B3GALT5 BAG1 BAALC B3GAT3 BACE2 AURKB AURKC B4GALNT4 B3GALT1 B3GAT1 AVIL B3GALNT1 B3GNT8 ATXN7L1 AVL9 B3GALT4 AURKA B9D2 B3GALT2 AVP AVPR1A BAAT B4GALT5 B4GALT1 AXIN1 B3GNT2 BACE1 ATRX AXL AXIN2 BAD B3GALNT2 AZGP1 B4GALNT1 ATXN2L B4GALT2 AVEN CSRNP1 AUTS2

Column: CIN-13-2014-021-s001.pdf-18-BAG2
Genes (63): BANP BAZ1A BAZ1B BAG4 BAG6 BAZ2B BBS4 BAK1 BAZ2A BAG5 BBS10 BAIAP3 BCAS4 BBOX1 PRRC2B BCAT1 BCAR1 BBS1 BCAS1 BAIAP2L2 BAX BCAS2 PRRC2C BAGE ADGRB2 BCAN BBS9 ADGRB3 BANK1 BAP1 BCDIN3D BAHD1 BBS5 BARD1 BARX2 BAG3 BATF3 ABHD16A BCCIP BBS2 BAIAP2 GPANK1 BCAR3 BBC3 BAMBI BANF2 BBS12 BBS7 BARHL2 BAIAP2L1 BCAT2 ADGRB1 BAHCC1 BCAS3 BAG2 BATF2 BBX BANF1 BASP1 BCAM BCAP29 BCAP31 BARX1

Column: CIN-13-2014-021-s001.pdf-19-BCHE
Genes (67): BEND6 BGLAP BCL9 BGN BCORL1 BEX1 BET1 BDH2 BEST2 BIRC2 BCL6B BHLHA15 BET1L BCL2L11 BCLAF1 BCL2L13 BICD1 BICC1 BCL2L10 BDH1 BIN2 BCL7B BCL2L2 BCL10 BCL7C BDNF BEST4 BCS1L BCL3 BIN1 BEND7 BCL2 BHLHE41 BEND5 BHLHE22 BCL7A BCL2L12 BEST3 BCL2L1 BEX2 BCL2A1 BDKRB2 BFAR BCL11A BDKRB1 BCKDHA BHMT2 BHMT BCKDHB BID BCR BFSP1 BCL6 BFSP2 BCL2L14 BCO1 BCKDK BECN1 BEX4 BEGAIN BICD2 BIN3 BDP1 BCO2 BCOR BIK BCL11B

Column: CIN-13-2014-021-s001.pdf-20-BIRC3
Genes (62): BIVM BIRC6 BIRC5 BMP8A BMP6 BNC1 BNIP1 BLK BRD2 BPY2B BOP1 BMPER BPTF BRD3 BMPR1A BNC2 BNIP3 BRCA2 BMP10 BLOC1S2 BMP8B BNIP2 BIRC7 BLOC1S1 BRAF BMP7 BMS1 BPIFB2 BMP4 BMX BOLA1 BPHL BMP2K BOK BMI1 BOC BLZF1 BMP5 BLVRB BRCC3 BLMH BOLA3 BPGM BRD1 BMP15 BLM BMP2 BLNK BMP1 BRCA1 BMPR1B BPI BMF BNIPL BNIP3L BLVRA BPIFC BRD4 BMP3 BOLL BRAP BLCAP

Column: CIN-13-2014-021-s001.pdf-21-BRD7
Genes (67): BRI3BP BRSK2 BST2 BRPF3 CELF5 BTG3 BTD BTNL3 BSND BTG1 BRI3 BTNL2 BTG2 RPF2 BTBD7 BRD8 BTBD1 BRWD1 BRS3 BUB1B BTNL9 BTBD16 BRPF1 BTRC CELF4 BSPRY BRMS1L BRIX1 BTC BRIP1 BST1 BTBD2 BTBD10 BTN3A2 BTN1A1 MPC1 ABTB3 BRF1 BTN3A1 BRSK1 BRF2 BTN2A2 BTNL8 BTK BUD31 BTN2A1 RPF1 BTG4 BABAM2 BTBD3 BRD9 SLX4 MPC2 BRWD3 BUB1 BUB3 BSCL2 BSG BTLA BSDC1 BRMS1 POPDC1 BTN3A3 BTAF1 BTBD17 BSN BRDT

Column: CIN-13-2014-021-s001.pdf-22-BXDC5
Genes (65): CFAP43 MINDY3 UCMA ADIRF C10orf95 PRXL2A SAXO4 ARMH3 LCOR SPMIP5 WBP1L RNLS TMEM254 BZW1 BORCS7 CCDC7 LAMTOR1 TMEM273 C11orf65 SFR1 FRA10AC1 JHY C11orf24 VSTM4 TBATA C11orf21 TASOR2 TSPOAP1 CFAP46 AKIP1 FAM241B NKAPD1 MCMBP BZW2 CFAP68 C10orf88 BYSL C11orf16 ENKUR VSIR ANAPC15 TMEM258 CACUL1 PLEKHS1 ARL14EP MSANTD2 LRMDA KIAA1549L CSTPP1 FAM204A BKGD CATSPERZ C11orf58 FUOM GPR15LG AAMDC R3HCC1L IFT46 EDRF1 C11orf52 ANAPC16 CABCOCO1 PROSER2 PYROXD2 DEPP1

Column: CIN-13-2014-021-s001.pdf-23-C11orf68
Genes (70): C12orf60 FAM216A NAA25 RITA1 BORA MEDAG GON7 C11orf71 SYNE3 TMEM263 ATG101 HIKESHI DTD2 JKAMP MTRFR TOP6BL SMCO4 HECTD4 VCPKMT SKA3 CCDC169 VRTN FAM222A NOPCHAP1 IFTAP TEX26 ERG28 C12orf57 SPX PROSER1 SPRYD7 NRDE2 DNAAF2 EFCAB11 FERRY3 LYLDT1 KANSL2 SPRING1 PCNX4 ETFBKMT MYRF TEX30 CFAP300 GPATCH2L LACC1 C12orf43 ZC3H11D SPACA7 CCDC198 CEP128 C14orf119 C14orf132 COX14 PARPBP VIPAS39 TMEM260 RGCC KICS2 TEX29 PIANP INTS13 GSKIP DDIAS TIGAR MIS18BP1 RUBCNL MYG1 TMEM52B RESF1 LYSET

Column: CIN-13-2014-021-s001.pdf-24-C14orf145
Genes (68): METTL26 MIDEAS C14orf93 FAM227B TSR3 USB1 CLBA1 KATNBL1 CDIP1 MOSMO METTL22 TICRR CFAP20 MEIOB CCDC9B VPS35L C15orf61 DNAAF8 PRR35 VPS9D1 HAUS4 C16orf78 INTS14 CCDC197 PRMT2IP IFT43 RIOX1 CFAP161 C16orf46 RMI2 BMERB1 EXOC3L4 PIERCE2 TERB2 L3HYPDH RSL24D1 KNSTRN CDIN1 SPTSSA PAGR1 CCDC177 TEDC1 EMC7 TMEM266 NPRL3 PHAF1 PPP1R36 CMC2 ATP5MJ COA8 RTRAF SYNE3 RUSF1 CEP20 SLIRP MCRIP2 COXFA4L3 NOP9 DGLUCY PDZD9 TEDC2 ENKD1 C16orf54 SPATA33 NPAP1 ARMH4 BBOF1 NOXRED1

Column: CIN-13-2014-021-s001.pdf-25-C16orf87
Genes (63): IZUMO4 RMC1 MFSD12 ADPRM BORCS6 TRIR CHMP1B TIMM29 FAAP100 SLC35D4 C18orf21 R3HDM4 C19orf25 HID1 C19orf33 SMIM7 C19orf53 CTC1 C19orf12 OGFOD3 C19orf18 HROB FAM222B TPGS2 TEFM TIMM21 SWSAP1 IZUMO2 MILR1 SKA1 C19orf38 RBFA EFCAB13 LDLRAD4 C19orf44 IL40 ELP5 GID4 FAAP24 URI1 TEPSIN SPATA32 DNAAF3 MIMS1 ARK2N C17orf75 MTNAP1 C16orf89 MIEN1 BACC1 COPRS KNOP1 CYBC1 SMG8 FAM174C KXD1 HEATR9 MYDGF OXLD1 NCBP3 PGBDF TMEM256 MISP

Column: CIN-13-2014-021-s001.pdf-26-C19orf55
Genes (64): FIRRM SMG9 INAVA C1orf185 C1orf162 ENTREP3 SHCBP1L THEMIS2 CCDC181 CZIB C1orf115 INKA2 C1orf35 C1GALT1 ZSWIM9 CIMAP2 AXDND1 TSACC MAB21L3 AUNIP CIROZ TMEM259 METTL18 SMIM12 ODR4 UTP25 LRIF1 PERM1 SPRTN FSAF1 MCEMP1 OSCP1 SHFL C1orf159 SWT1 CFAP107 C1orf198 C1orf226 SZRD1 C1GALT1C1 REX1BD COA6 C1orf21 MROH9 EMC10 BABAM1 BRME1 C1orf105 C1orf116 WDR83OS KDF1 AIRIM TRMT1L PITHD1 STPG1 GCSAML STMN1 MNMIP1 COA7 MEAF6 C1orf216 MROH7 C1D RHEX

Column: CIN-13-2014-021-s001.pdf-27-C1orf43
Genes (70): C1QTNF1 NTPCR CCM2L C1QBP MIMS2 SRARP PRXL2B BROX C1QTNF2 AKNAD1 FAM217B C1orf94 LAMP5 C1orf54 C1QTNF4 BPIFB4 TMEM234 C1orf74 GLMP C1QA C1QC BPIFB3 C1QTNF7 C1QL4 SHLD1 C1QTNF5 C1RL PPDPF C2 KPLCE C1R C1QTNF6 SPATA25 BPIFB1 CHTOP C1S CIART SUCO C1QTNF3 ACTL10 MROH8 MTCL2 HENMT1 GID8 C1QL1 NOL4L C1QL2 TEX35 TCEANC2 C1QL3 C1orf87 CPLANE2 C20orf141 FNDC11 CCDC185 C1orf50 OSER1 FAM209B METTL25B SDE2 C1QTNF9 C1orf56 C1QB RSRP1 CCSAP LRRC71 DZANK1 CNST C1QTNF8 CNBD2

Column: CIN-13-2014-021-s001.pdf-28-C20orf20
Genes (57): SLX9 MIS18A SLC35F6 RTCB AAR2 C20orf96 AP5S1 BPIFA3 CFAP410 NDUFAF5 ADISSP C2CD2 CIMIP1 TMEM74B RAB5IF PRR14L ARHGAP40 DCAF17 C2orf15 C22orf39 CAMKMT EVA1C EPCIP C22orf23 CNOT11 WDCP TSPEAR SPATA31H1 GUCD1 C21orf91 SCP2D1 SLC17A9 ECRG4 ERVH48-1 RTF2 GCFC2 RTL10 ATRAID TANGO2 DRC1 SLC52A3 MAP3K7CL SMDT1 RBMS1 C22orf31 TMEM230 CNPPD1 BPIFA2 PAXBP1 ERLEC1 C2orf42 LDAH GATD3 CFAP61 SPATC1L MGME1 SYNDIG1

Column: CIN-13-2014-021-s001.pdf-29-C2orf49
Genes (67): PRR27 SSUH2 KANSL1L INKA1 C3orf49 NDUFAF3 XXYLT1 C4orf33 C3orf22 CMSS1 TCAIM NDUFAF7 TEX44 MB21D2 PRADC1 POMGNT2 ERICH6 CEP19 CABS1 C2orf76 BRK1 NDNF RMP64 TASOR COA5 MISO1 HPF1 MAB21L4 FAM241A M1AP TAMM41 ABHD18 C4orf17 C4BPA DIPK2A C4BPB C4B TIMMDC1 PP2D1 C3orf38 ELP6 SPMIP9 PRR30 C2orf69 C4orf36 SMIM14 CFAP299 NOA1 TYW5 TEX55 C3orf18 SPTSSB ODAPH AP1AR DCAF16 HMCES C3AR1 PGCKA1 FANCD2OS HAUS3 C3orf52 CCDC174 TRMT44 GASK1B CLHC1 C3 CEP15

Column: CIN-13-2014-021-s001.pdf-30-C4orf41
Genes (62): SETD9 CPLANE1 C6orf15 MTRES1 TBC1D32 ADTRP C6orf118 NADK2 SDHAF4 DNPH1 SPMIP2 RRP36 NREP CREBRF ILRUN C5orf22 DCPH1 C5AR1 NDUFAF4 MPIG6B TMEM242 CYSTM1 VWA7 C4orf46 GFOD1 CCDC167 SMIM8 FAXC C6orf47 C6orf141 C5orf24 MRNIP TRAPPC13 UQCC2 ADGB OARD1 CEP57L1 C6orf58 TMEM267 C5 SMIM29 C6orf62 ATAT1 DCANP1 SLC18B1 TMA16 AK9 SAYSD1 FAM193A NPR3 MLIP C5orf46 MACIR FAXDC2 C5orf15 TSBP1 RIMOC1 POC5 FDCSP C6orf136 CFAP206 C6

Column: CIN-13-2014-021-s001.pdf-31-C6orf72
Genes (62): MTURN CFAP69 TCIM INTS15 NYAP1 SUGCT C8orf48 SAMTOR YAE1 PIERCE1 C9 GET4 PGAP4 NDUFAF6 CYREN ERICH5 TDRP C8orf34 C7orf25 MALSU1 THEM6 HGH1 C7orf33 ARMC12 MCMDC2 CHLSN C8A CCDC170 TMEM8B C8B C8orf58 PPP1R35 SPACDR TTI2 C7 SMIM19 GINM1 C8orf76 IDNK TRAPPC14 TMEM243 SPMIP4 SAPCD2 TEX47 MPLKIP C6orf89 TMEM248 BRAT1 LURAP1L ARHGEF39 C8G TRMO SCAI PPP1R17 ZBED8L VXN CFAP418 C8orf33 SOFU1 CPED1 COA1 SPOUT1

Column: CIN-13-2014-021-s001.pdf-32-C9orf16
Genes (61): CA12 C9orf43 CAAP1 CA11 CA5A CA6 CA2 C9orf40 CABP7 TMEM245 CA3 ABITRAM CA5B CARNMT1 SPACA9 TPRN CABP5 AOPEP TOR4A CA1 C9orf78 CACNA1B CAB39L CACFD1 CABYR CABP1 C9orf72 FRRS1L CACHD1 CABLES1 CA9 SPATA6L COQ8A CABP2 PLGRKT NMRK1 RABL6 INIP AK8 RPP25L SPMIP6 CACNA1A CACNA1D CABIN1 FAM219A PRXL2C CA10 CA8 STKLD1 CAB39 CARD19 CACNA1C CABP4 CA14 CA7 QNG1 TMEM268 ENTREP1 CA13 MSANTD3 CA4

Column: CIN-13-2014-021-s001.pdf-33-CACNA1E
Genes (66): CACNA2D3 CAMK2G CAMTA1 CALB1 CACNB2 CACNB1 CACYBP CACNA1H CACNA2D2 CACNG6 CACNB3 CALML5 CALCOCO2 CADPS2 CALR3 CAMKK2 CALCOCO1 CALHM2 CALU CALM2 CAMK1G CACNG4 CAMK2N2 CAMTA2 CACNA2D4 CADPS CACNA1G CACNA1I CACNA2D1 CACNG1 CAMSAP1 CADM4 CAMK2D CALM3 CALY CACNG8 CACNA1S CAMK4 CADM1 CAMP CACNG3 CALCR CAMK1 CADM3 CAMLG CAMK2N1 CALML4 CACNG5 CAMKK1 CAND1 CALCA CAND2 CACNA1F CALD1 CAMK2B CALCB CADM2 CALML6 CALML3 CALB2 CAD CAMK1D CALR CAMK2A CALN1 CALM1

Column: CIN-13-2014-021-s001.pdf-34-CANT1
Genes (65): CAPNS1 CASP8 CAPSL CARD18 CAPZA3 CAPN13 CAST CAPN9 CARHSP1 CASZ1 CASP4 CASK CASR CASP7 CASQ2 CARD11 CASKIN1 CAPG CAPN1 CASP6 DNAI7 CARTPT CAPS2 CASP5 CARD14 CASP2 GOLM2 CARD9 CAP1 CAPRIN1 CARS1 KNL1 CAPN10 CASP10 CARD6 CAPN2 CASC3 CASP9 CAPZA2 CASP14 CANX CASQ1 CARD10 CASKIN2 CAPZB CAPN7 CAPN6 CAPN3 CARD16 CASS4 CAPRIN2 CAP2 CASD1 CAPNS2 CASP8AP2 CAPS NAXD CAPN8 CAPN11 CARS2 CASP1 CASP3 CASP12 CAPN5 CAPZA1

Column: CIN-13-2014-021-s001.pdf-35-CAT
Genes (73): ZNG1B CBFB CCBE1 KYAT3 CBX8 CBX3 ODAD1 CBX7 SGF29 CEP89 CCDC138 VMA22 CCDC14 CCDC141 CCDC124 CATSPER1 CBX6 CCDC102B CCDC136 CCDC144A CCDC112 CBR3 VPS50 CCDC125 CAV1 YJU2B CAV2 CBR4 CATSPER3 CCDC134 CFAP36 DNAAF19 CBS CBFA2T3 CATSPER2 MCUB CCDC106 CFAP53 CBLL1 CCDC110 CBFA2T2 MCU CCDC120 KYAT1 CBLN4 CBX1 CATSPERB CBLN3 CBR1 CCDC116 CBLC CCDC121 CBLN1 CFAP65 CCAR1 CCDC107 PRIMPOL CCDC117 DRC7 CCDC127 CCDC12 CAV3 CBLB CCDC126 CBX4 CC2D1A MICU1 CBL CFAP263 CBLN2 CCDC142 CCDC102A CBY1

Column: CIN-13-2014-021-s001.pdf-36-CCDC146
Genes (71): CEP95 CCDC82 CCDC8 ODAD3 CCDC3 TERB1 NSRP1 CCDC149 CCDC70 CCDC7 CCDC97 EFCC1 CCDC86 CCDC50 CCDC63 CCDC77 CCDC71 CCDC83 CEP85 CCDC80 CCDC27 CCDC15 MCUR1 CCDC43 CCDC78 CCDC89 CCDC33 KASH5 CCDC148 CCDC62 CWC25 CFAP45 HAUS1 CCDC88B CCDC25 COA3 TMA7 CCDC91 CCDC17 CCDC68 SPICE1 CCDC42 CCDC74B CCDC85B GPATCH11 CEP112 CCDC6 CCDC18 CCDC34 BICDL1 CCDC51 YJU2 TACO1 CFAP184 TRMT13 CEP83 CCDC24 CCDC150 CCDC88A CCDC81 WASHC3 CCDC47 CCDC59 CCDC93 CCDC69 CCDC90B CCDC28A CCDC28B CCDC87 CCDC22 CCDC92

Column: CIN-13-2014-021-s001.pdf-37-CCDC99
Genes (73): CCL21 CCND3 CCIN CCL17 CCNJL CCNF CCNL1 CCNA1 CCL13 CCNA2 CCT3 CCNB1 CCNG2 CCHCR1 CCL3 CCR4 CCS CCL28 CCNT2 CCL4 CCR9 CCNB3 CCL5 CCNE1 CCND2 CCL16 CCNO CCNC CCR5 CCNT1 CCM2 CCL8 CCPG1 CDK20 CCR1 CCR3 CCR7 CCL2 CCR8 CCL24 CCL20 CCT2 CCL25 CCNK CCNI NOCT CCNG1 CCNH CCNB1IP1 CCNL2 CCL19 CCL27 CCL23 CCK CCNB2 CCL22 CCL15 CCND1 CCRL2 CCL26 CCL18 CCL11 CCNYL1 CCL7 CCKAR CCL1 CCNJ CCR2 CCNY CCNDBP1 CCR10 CCNE2 CCKBR

Column: CIN-13-2014-021-s001.pdf-38-CCT4
Genes (69): CD36 CD22 CD44 CD14 CCT8 CD300C CD40LG CD247 CD302 CD3D CD1B CD38 CD33 CD200R1 CD48 CD300LF CD151 CD180 CD37 CD248 CD3E CCT7 CD58 CD209 CD1D CD28 CD52 CD164 CD300LB CD2 CD200 CD276 CD34 CD27 CD207 CD1A CD53 CD4 CD163 CD226 CD177 CD274 CD40 CCT6B CCT6A CCT8L2 CD163L1 CD19 CD2AP CD1C POLR1G CD109 CD244 CD55 CD1E CD6 CD3G CD59 CD47 CD46 CCT5 CD300LG CD2BP2 CD24 CD300A CD160 CD5L CD320 CD5

Column: CIN-13-2014-021-s001.pdf-39-CD63
Genes (65): CDC26 CDCA3 CDC6 CDCP1 CDC23 CDC123 CD86 CDC37L1 CDCA4 CDC42EP1 CDADC1 CD70 CDC25B CDCA7L CD69 CDC42EP5 CDK19 CDH1 CDC40 CDC45 CDC42SE2 CDC16 CDC37 CDC20 CDC7 CDC42EP3 CDC5L CDC25A CD82 CDK13 CDCA5 CD7 CD8A CD74 CD68 CD83 CD84 CDC25C CDCA8 CDC27 CD79B CDCA2 CDC42 CDC42SE1 CDC42EP4 CD79A CDC73 CD72 CDC14A CD9 CD99L2 CD99 CD96 CDC42BPB CDCA7 CD81 CD80 CDA CDC14B CDC34 CD93 CD8B CDC42BPA CDC42EP2 CDK11B

Column: CIN-13-2014-021-s001.pdf-40-CDH10
Genes (71): CDT1 FBXW10B CDH23 CDX2 CDH17 CDK10 CDY1B CEACAM19 CDK5RAP3 CDRT4 CDKN1B CDH15 CDS2 CDH24 CDKL5 CDH13 CDYL2 CDYL CDKN2C CDH5 CDH26 CDH4 CDY2A CDR2 CDK6 CDK5R1 CDON CDH2 CDV3 CDKN2D CDK2 CDK9 CDK2AP1 CEACAM1 CDH12 CDK5RAP2 CDKN1A CDH7 CDH22 CDKL1 CDX4 CDKN3 CDO1 CDK5RAP1 CDH3 CDKN2AIP CDKN2A CDR2L CDKAL1 XTBD1 CDH16 CDH6 CDH20 CDSN CDKN2B CDX1 CDK7 CDK4 CDKN1C CDH11 CDK8 CDK5R2 CDH9 CDS1 CDK5 CDK2AP2 CDK3 CDKL3 CDH18 CDH19 CDKL2

Column: CIN-13-2014-021-s001.pdf-41-CEACAM21
Genes (66): CENPE CENPK CEL CEP63 CES3 CEP55 CEP78 CENPL CELSR1 CETP CEP76 CEACAM3 CETN3 CELSR2 CES5A CEBPG CENPO CEND1 CEP250 CETN2 HAUS2 CEBPE CENPA CEP170 CPAP CES2 CENPF CEP68 CEP350 CEBPD CEACAM6 CEACAM8 CEACAM4 CEBPB CEP192 CENPT CER1 CENPN CEBPA TMEM121B CERCAM CEP120 CEP290 CEACAM5 CENPI CEP70 CEP164 CETN1 CERK CENPM CELSR3 CEP72 CNTRL CEPT1 CENPB CENPQ CES1 CEBPZ CENPC CEP135 CEACAM7 CECR2 CEP57 CEP97 CENPH HDHD5

Column: CIN-13-2014-021-s001.pdf-42-CFB
Genes (70): CHDH CHAF1B CFHR3 CHCHD6 CHAC2 CHD3 CHCHD5 CGREF1 CHI3L2 CHAF1A CGB8 CHEK1 CFI CHKA CFL1 CHMP1B CHMP1A CHIT1 CHAC1 CHMP2B CFTR CHFR CGGBP1 CHEK2 CHML CHI3L1 CHERP CGA CH25H CHCHD2 CFHR2 CHAT CFH CHID1 CHCHD4 CFDP1 CFD CHD6 CHGA CHD8 CFLAR CFHR5 COA4 CHIA CHCHD1 CGB2 CGNL1 CGB1 CHGB CGN CHD9 CHD5 CHMP4A CHAD CHL1 CHIC2 CHD2 CGRRF1 CHD1 CFL2 CFC1 CHCHD7 CHMP4B CHM CHMP2A CHD1L CHD4 CGB7 CHCHD3 CFP

Column: CIN-13-2014-021-s001.pdf-43-CHMP4C
Genes (67): CIB1 CIDEC CHST2 CHST10 CILP2 CHMP4C CHRM2 CIAO1 CHRD CHRNB2 CHUK CHRM4 CHRNA7 CHRNA2 CHRDL2 CIC CHTF18 CIDEA CHST3 CHRDL1 CHRND CHRNA3 CHRNB3 CHP2 CHST9 CHST13 CHST5 CIAPIN1 CHRM5 CHRAC1 CIDEB CHPT1 CHST8 CHRNA4 CHMP7 CHN2 CHRNA5 CHST4 CHST1 CHRM3 CHST12 CHODL CHRNB4 CHRNE CHST11 CHRNA9 CIB3 CHRNA1 CHRNA10 CHORDC1 CIB2 CHRNA6 CHURC1 CHST14 CHMP6 CIITA CILP CHRNG CHMP5 CHSY3 CHST7 CHSY1 CHST6 CHN1 CIB4 CHPF CHRNB1

Column: CIN-13-2014-021-s001.pdf-44-CILP2
Genes (66): CKS2 CLDN7 CLCN1 CLEC2A CLDN1 CLCA4 CLDN19 CLEC11A CKLF CLEC1A CLC CLDN10 CLDN16 CLCF1 CKB CITED4 CLCN3 CIT CLDN18 CKAP5 CLCA2 UTP4 CLDN8 CLCNKA CLEC12B CKM CLEC12A CLDND1 CLDN6 CISD2 SARNP CLDND2 CLDN17 CKAP2L CLCC1 CKS1B CISH CLCN4 CITED2 CIZ1 CINP CLCN5 CIRBP CLEC10A CLEC1B CLDN14 CLDN4 CLDN11 CLDN22 CLCN6 CLCN7 CLDN12 CLCN2 CLDN9 CKMT2 CLDN15 CLEC14A CLCA1 CLDN23 CKAP4 CITED1 CKAP2 CISD1 CLDN5 CLDN2 CLASP2

Column: CIN-13-2014-021-s001.pdf-45-CLEC2D
Genes (68): CLIC6 CLPB CMTM2 CLK4 CLPP CLEC3B CLN8 CLRN1 CMIP CLUL1 CMTM3 CMTM1 CLPTM1L CLSPN CLTCL1 CLTB CMTM6 CLK3 CLOCK CLIP1 CLEC4M CLN6 CLSTN1 CLTA CLN5 CLIC5 CLU CMBL CLRN3 CMPK1 CLPS CLEC7A CLIC4 CLIP3 CLEC4A CLN3 CLEC4C CLIC3 CLEC4E CLSTN3 CLPX CMA1 CLEC4F CLNS1A IFT38 CLINT1 CLMN CLEC9A CLEC3A CLIP2 CMTM8 CLIC2 CLP1 CLEC4D CLEC5A CLEC4G CLK2 CMTM5 CLSTN2 CMTM7 CLEC2L CLK1 CLIC1 CLIP4 CLTC CLPTM1 CLYBL CLGN

Column: CIN-13-2014-021-s001.pdf-46-CMYA5
Genes (70): CNN3 COG5 COG4 CNPY2 CNTF CNOT6 COG2 COG6 CNKSR1 CNTN2 CNN1 COG3 CNTFR CNTNAP5 CNTN5 CNNM4 CNKSR3 CNIH3 CNDP2 CNR2 CNOT8 COL11A2 CNGA1 CNTROB CNR1 CNFN COG7 CNIH1 CNOT3 CNTN6 CCNP CNTNAP2 NELFB COIL CNBP CNTD1 CNOT2 CNTN4 CNPY3 CNTNAP4 CNTLN COBLL1 CNOT7 CNKSR2 CNDP1 COL12A1 CNGA2 COG1 CNNM2 CNTNAP1 CNGB3 BLOC1S4 COL11A1 CNGA4 COL10A1 CNOT10 CNNM1 CNTNAP3 CNRIP1 CNTN1 CNOT6L CNIH4 CNGB1 CNNM3 COCH CNP CNOT4 COASY CNN2 CNOT1

Column: CIN-13-2014-021-s001.pdf-47-COL13A1
Genes (73): COQ10A COPB2 COPA COL25A1 COL24A1 COL1A2 COL19A1 COPS5 COLEC12 COLQ COL6A2 COMMD2 COQ4 COPS3 COL5A2 COL1A1 COPG1 COL21A1 COL6A1 COPS4 COMMD10 COQ10B COPS2 COQ3 COLEC10 COL2A1 COL28A1 COL5A1 COMTD1 COMMD4 COPG2 COL27A1 COPS7A COL4A5 COMT COL23A1 COMMD3 COL16A1 COPS8 COMMD7 COL8A2 COL3A1 COL8A1 COPB1 COL4A1 COMMD9 COL17A1 COL18A1 COL9A1 COMP COMMD1 COL9A3 COL4A2 COMMD8 COQ5 COL6A3 COL15A1 COL7A1 COMMD5 COPS7B COPZ2 COL6A5 COL4A4 COPE COL4A3 COL9A2 COL14A1 COPZ1 COLEC11 COL4A6 COPS6 CERT1 COQ2

Column: CIN-13-2014-021-s001.pdf-48-COQ6
Genes (69): COX10 COX6B1 COX4I1 CORO2B COX16 CPNE4 CORT CPNE6 CPN2 CORO6 CPNE2 COX17 CPNE3 CPLX1 CORO1C CORO2A CPNE8 CPA2 CPAMD8 COX15 COX5A COX8A CPNE1 COX7A1 CPN1 CPNE7 COX7C CORO7 CPLX3 COX6B2 CPEB4 CPS1 CORO1A CCP110 CPA4 COTL1 CPB1 COX7B COX5B CPEB1 MT-CO1 COX4I2 CPA3 CORIN COX7A2L CP CPA6 CPO CPLX2 CPNE9 COX11 CPA1 CPNE5 COX6A2 COX7A2 COQ9 COX18 COX6C COX7B2 CPE CPOX CPA5 CPD COX6A1 EMC8 CPB2 CPEB3 CORO1B COQ7

Column: CIN-13-2014-021-s001.pdf-49-CPSF1
Genes (66): CR2 CRLF3 CRBN CRHBP CREBL2 CRHR1 CRLS1 CREB3L4 CRIM1 CRB3 CRAT CROT CPSF2 CRISPLD1 CPVL CREBZF CRH CRNN CPT1C CRKL CREM CDK12 CREG2 CPXM2 CRCT1 CPSF3 CRLF2 CRISPLD2 INTS11 LUC7L3 CREB3 CREG1 CRMP1 CRP CPXM1 CRCP CRTAC1 CREBBP CRISP3 CPSF6 CRELD2 CRHR2 CPSF4 CREB1 CRK CPT2 CREB5 CPT1A CRELD1 CR1 CRLF1 CREB3L3 CREB3L1 CRADD CRISP2 CRIPT CPZ CRABP2 CPT1B CRB1 CRNKL1 CRABP1 CRIP1 CREB3L2 CRTAM CROCC

Column: CIN-13-2014-021-s001.pdf-50-CRTAP
Genes (63): CSPP1 CSPG5 CRYAA CRYBB3 CSF2 CRYBG3 CSNK1G3 CSN2 CSF1R CRYGB CRYBA2 CRYGS CSNK2A1 CSAD CSF3 CSNK1G2 CRYAB CRYBA1 CRYBB2 CRTC1 CRYGD CSNK1D CSF2RA YBX3 CS CSGALNACT2 CSF1 CRYL1 CRX CSMD3 CRYBA4 CRTC3 CRYGC CSAG2 CRYGA CSPG4 CRYGN CSF2RB CSGALNACT1 CSNK2A2 CSNK1E CSN3 CRY2 CRTC2 CSNK1A1L CSE1L CSF3R CRYBB1 CSN1S1 CSDC2 CSNK2B CSHL1 CRYZL1 CSH1 CSAG1 CSMD1 CRYZ CSNK1A1 CSMD2 CSNK1G1 CSK CSDE1 CRYM

Column: CIN-13-2014-021-s001.pdf-51-CSRNP2
Genes (69): CTSE CTNND2 CTSV CST6 CST2 CTSD CTSW CTSL CTSZ CTSS CTSF CST11 CTDSPL2 CTLA4 CTBP1 CTSK MIA2 CTRB1 CTR9 CTSC CST5 CTNNA2 CSRP1 CTSG CST7 CTNNAL1 CTNNB1 CTPS1 CTPS2 CSTF2T CTBS CSTA CTDSP1 CTSB CSTL1 CTAG2 CTBP2 CTNNBL1 CTAGE1 CTNNA3 CSTB CTNNBIP1 CTRC CST9L CSRP3 CST3 CSTF3 CSRP2 CTDP1 CTNS CSTF2 CTSA CTTN CTRL CTDSP2 CTNNA1 CTSO CTAG1A CTHRC1 CTF1 CSTF1 CSRNP3 CTH CTDSPL CHTF8 CCN2 CST4 CTNND1 CTSH

Column: CIN-13-2014-021-s001.pdf-52-CTTNBP2
Genes (67): CWC15 CELF2 CXXC4 CUEDC1 CXCL3 CWF19L1 CXXC5 CXCL2 CXCL9 CYB561D2 TASL CUL5 CUX1 CXCL13 STEEP1 CUL7 CUBN DIPK2B CUEDC2 CUTA RADX CXCL6 CYB5D1 CT83 CYB5D2 CXADR TXLNG CUTC FAM199X ACKR3 SLITRK2 CUL4A CXCL11 EOLA2 CUX2 CTTNBP2NL CYB5B CUL4B CXCL14 CT55 CXorf38 CXCR6 CXCL12 CFAP47 CX3CL1 CXCR5 CXCR3 CELF1 CWF19L2 CXXC1 CX3CR1 CXCL17 CYB561 CYB5A CXCL1 CUL3 CUL2 CXCL16 CXCL5 CXorf58 CXCL10 CXorf51A CUL9 CUL1 CUZD1 CYB5R1 PBDC1
